Paper: PMC5342040 (part 1 of 6)
Source: Rummagene, which extracts columns of genes from supplementary tables. Genes are given as human symbols even where the study used another organism, and not in the table's order.

Column: oncotarget-07-74120-s008.xlsx-Sheet1-Supplementary_Table_S7_The_differentially_expressed_genes_betwwen_In_Vivo_and_In_Vitro_maturated_oocyte
Caption: is 2, more than 1,000 genes were filtered compared to those matured in vitro (**Supplementary Table S7**)
Genes (1144): GSTA2, BCS1L, MARF1, MYO9B, SLC25A26, PTPMT1, NDUFA2, DLX4, LSM10, KAT5, CMC4, NAXD, SIPA1, PSAT1, CDCA5, FIBP, SLC49A3, ATP6V1F, TKT, OXA1L, JPT1, ZNF263, ATP5F1E, ACO2, CAPZB, DNAJB1, LDHA, RPL18A, MIDEAS, GMPS, UQCRFS1, UBE2W, EMG1, TTLL3, ATXN7L1, NDUFS4, PFKFB3, CISD2, MAP2K4, MFSD2A, ZNF622, ORC1, MRPL17, CCDC92, UFC1, CLEC4F, LAMTOR2, MAP2, MRPS11, BOLA2B, BOLA1, WTIP, RHOT2, COX5A, METRNL, VIM, ZNRD2, THOC5, FHIT, METTL13, PPME1, NISCH, TMED3, GAPDH, UQCRQ, EXOC2, ARHGAP22, NUDT16, VPS4A, APBA3, NUDT14, RASSF7, FAM32A, TTC33, CNDP2, IFFO1, FLOT1, ARPC1B, EIF2B2, NDUFS3, CPSF3, NME4, FDPS, TUBB6, ZNF692, PHB1, FUS, RBM5, NEFL, TMEM126A, SDHB, PPP3CB, NDUFC2, RUVBL1, GADD45GIP1, COX6A1, INHA, TRIM32, NLRP5, DDX24, TMEM39B, NIF3L1, FHL2, RPL12, CBR4, TOM1L1, SMARCB1, GALK2, FAM50A, ATP5MC1, LMNA, MMAB, EFHC1, SSBP1, UROC1, NQO2, RP9, POP5, RTF2, RPL18, FABP3, NDUFA12, NEDD9, COA8, FAU, PSMA6, TRMT10C, PHPT1, FBL, AVPI1, WDFY1, RNASEH1, RALY, NOL12, NSFL1C, DHX8, P2RX4, ADA, GHITM, BLVRA, MCTS1, VAMP8, MRPL40, TM2D3, CREB1, WDR74, AKR1A1, SLC35B1, SLC7A9, PIGC, S100A10, DMAP1, ANKRD16, RAPGEF1, TXNL4A, RAP1GDS1, OCEL1, AOX1, ASTN2, MRPL48, PTTG1IP, EFTUD2, TPM1, BDH2, PAFAH1B3, RAPGEF6, SART1, G0S2, PDE6A, SNUPN, FASTKD4, MRPS14, NDUFA8, PPL, CHIC2, DCAF4, SERF1A, HSD3B1, TMEM127, IFT122, NR2E3, HRH1, ANXA11, NOP14, PDLIM4, PRKAG1, FRAT2, NDUFV1, THEM4, S100A4, MICAL1, GOSR1, HCCS, MDFIC, NAPSA, FIP1L1, MAP2K6, MRPL2, APEH, SLC18A2, ZSCAN31, OSGEPL1, DCUN1D1, SRGAP1, TMEM120A, MAD2L2, PTRH2, COPS3, MGARP, TP53I3, ADSL, BAD, SIKE1, MCM3, CCDC28B, ATXN7, GSPT2, AGMAT, NXF1, MRPS18B, ATG4B, STK16, TARS2, RPL36A, RPL34, POLR2L, MYO5B, GPATCH3, GRHPR, RPUSD3, ACAA1, LMO2, WDR1, HSD17B10, DGAT2, SRM, ZPR1, TUT4, GPX1, FAHD2A, RERE, PHRF1, DPCD, RARS1, BEX3, MEA1, AAMDC, CCM2, EMC6, METAP2, S100A1, LRPAP1, IKBKB, PPFIBP2, EIPR1, GSTP1, EEF1D, AP3S2, PSMB5, ZFAND3, SRGN, ACBD3, MED8, TMEM177, ANXA5, SCG5, RPL22, SLC51B, COX6B1, ABCF1, TMEM203, GLRX5, OST4, COG4, CPN1, NDUFA5, BAMBI, PRMT5, APTX, PIAS2, GALT, PSMF1, CDIPT, MRPL21, PTGR1, CSNK1D, ECI1, MRPS17, C5, NDUFS2, COG8, UQCC5, TSLIG1, EPHX1, KXD1, SLC68A1, DNAJC11, MINDY2, HOGA1, CCND2, BAIAP2, COX7A2, CNIH4, COQ6, ELF3, DYNLRB1, HINT2, PPA1, BCAP31, ATP6V1D, HDAC6, PSMD8, FSD1, NOP2, YJU2B, DHRS12, RRP1, FST, PARD6B, RANBP10, DGKI, PRPF4, PRMT6, PDSS1, MT3, TMEM42, UXT, EMC7, FAM162A, DTYMK, COPS6, THAP4, ZNF410, METAP1D, CDK20, JUN, TBC1D9B, RPS3A, DDX41, UIMC1, EIF3G, RNF8, TMEM53, TOMM70, MEAF6, MRM2, RPS4Y1, ARHGAP27, TLCD1, TASP1, NDUFS7, OLFM4, CEP120, GEMIN6, MRPL45, GPANK1, EIF2S2, LAP3, CHKB, RBM10, FBN1, SRPRA, AKR1B1, WDR13, PTGR2, IRF1, ALDOA, RNASEH2C, RPL24, FLAD1, MRPL36, AGFG1, GTF2H2, LENG1, GABARAP, SFT2D3, LDHB, FRA10AC1, RPS19BP1, STXBP6, NAA60, MVB12A, CDK4, ID2, NDUFS8, RMND5B, SERPINB6, WDPCP, RGS10, CHMP1A, GGPS1, BPNT1, PIR, POLR3C, UBXN6, PDZD11, NUDC, NHP2, PKNOX1, POMGNT2, ECSIT, GUK1, PITRM1, MAP2K5, ARL14EP, NME1, RAB32, NSA2, ALDH2, STARD10, SOX15, AKR7A2, WASHC1, TMEM219, TENT4B, BRMS1L, GEM, ZNF771, TBL2, RFC3, POLR3H, IFITM1, DDX10, PRPF31, SPTY2D1, KAT8, SRA1, TRMT2A, MAPKAPK2, STIP1, RPP38, MRTO4, ALDH5A1, ARMC7, UBL7, CCT3, PLAU, NDUFB11, HSPA8, ATP1B3, DEXI, ANAPC13, UCP3, GATB, MAPK10, METTL16, DKC1, IFT46, MED27, MCRIP1, UBE2F, MPV17, BNIP3L, PPP1R12C, PIN4, PIGU, TRMT1, ZNF3, ZFP69, CYB5R1, CCSER2, TIMM9, SF3B5, RPL17, GSTA3, FN3K, TRAP1, PSMC2, CD2BP2, RRAD, TRMU, NUPR2, PSME2, KIF22, PSTPIP1, SNX8, VAMP4, RPL26, PSMB7, RASGEF1A, ZWILCH, NT5DC1, SRP68, MED28, PDE6C, KLF5, PHYH, YIF1A, PSEN1, NDUFA3, MRPL57, DHFR, KNOP1, TCIRG1, AKAP4, FGR, MLH1, MED18, SNRNP25, CRTC3, ALG8, PEPD, KIFBP, CBX8, ZNF134, MARK3, ASL, ACP1, MRPL9, DBNL, PYGB, ARHGAP26, PAF1, TNFAIP6, DDX39B, PMF1, RIOX2, PRDX2, SQOR, CYB5R3, COX4I1, PINK1, SAP18, PHB2, TFDP2, PELO, PUM3, RFC5, RBSN, ACSL5, SLC25A39, RPL38, CD151, MYB, MTHFD2L, SGTA, RGS3, TMSB10, ENO1, YJU2, CHID1, NEIL2, RORA, MRPL10, IER2, ATP5MK, MOGAT1, CENPM, MICU2, EPRS1, CTNND2, GPI, TIMM23, LSM3, TIMM50, NRK, PRMT7, FBRS, EPB41L4A, ACTA1, IGFBP7, AHCY, ZNF576, ADAM12, TRAPPC4, NBEAL1, ATP2C2, SLC16A6, STX5, GTSF1, MPDU1, SLC25A4, MESD, AP5S1, NICN1, VTI1B, BABAM1, MCRIP2, PWWP2A, MRPL51, FBXO5, GAK, ARFGAP1, UFD1, MS4A8, EIF2B4, TANC1, RNF121, PFDN5, KYAT3, RILPL1, HNF1B, FARS2, MRPS25, PSME1, H2AZ2, TCEA3, PPP1R7, MAPDA, CCNG2, METTL5, CTNNBIP1, CYC1, FRMD5, ZNF830, TRAPPC11, STAP2, ATL3, GNG12, LIPT1, DNTTIP2, PSME3IP1, PPP3CC, RBP1, POLR2I, TOMM22, MMS19, DYNC2I2, NSUN5, ARHGEF4, EPC1, FGF2, CUEDC2, ZNF181, ABHD17A, MRRF, SRRT, EMC8, LIN7B, AATF, HEBP2, NARS1, COG5, MCOLN2, COPS4, NTMT1, PIP5K1B, MANBAL, ZDHHC4, AASDHPPT, SHROOM3, RASGRP2, TMEM230, EEF2, TK2, POLR1D, GNL3, AQP3, ILF2, INTS10, PPIL2, MRPS24, TRAPPC5, CCNO, PRDX5, SLC6A4, TUFM, ACBD6, DNPEP, SEC14L1, DDX39A, SCN5A, NDUFB9, IKBKG, PSMD14, PPP1R11, NPLOC4, UBE2O, HARS1, AP2S1, PIN1, PGS1, RNH1, PPM1G, MARS2, GNL2, EIF3I, CTNNBL1, MRPL41, PFDN1, URI1, ZSWIM8, ASCC2, ELL2, AP1M1, S100B, BCL6, MRPL4, UQCR10, ZP3, PDCD11, PRDM2, ECHS1, ELOF1, TBC1D2, CACYBP, COX7A1, DTD1, ACAA2, ATP6V0D1, MRPS6, TPM4, PIP4P1, UQCR11, TIMD4, ALAD, SPIN1, SCNM1, ASPSCR1, TBC1D8, NOC2L, CKB, CLTA, DPH1, BID, AKAP1, MTRF1L, DZANK1, ABT1, CLN8, PLK1, MOK, PIH1D1, TTLL4, GABRA4, GTF2H5, SAR1A, CWF19L1, EXOSC5, PSRC1, NAT10, DRG1, FAIM, GTF3C5, FABP5, PUF60, QPCTL, OGFOD1, DIMT1, SMIM20, PSMB6, GRWD1, HHATL, ETFB, DDRGK1, CCDC124, AGA, DCTN3, CFAP36, TMEM11, PKM, UBL4A, NOSTRIN, PAIP2, HDHD3, MED22, MRPL28, NUB1, ZCCHC17, FARSA, HAX1, COPE, FKBP3, RPL19, RTN4IP1, APOO, SPA17, KRT19, CALM1, PTS, AARS1, CISD1, NAA38, MRPL55, HSD17B8, NPRL2, MRPL35, ZNF335, TPRG1L, RPS6, HADHB, ITGA6, SIX3, TXN2, CBS, MRPL11, CCT4, MAF1, NELFE, EXOSC9, ZBTB48, RRP12, ATOSA, PMM1, CDC25C, MALSU1, CHRNE, LRPPRC, PSMD6, INPP1, HRAS, TBL3, MIEN1, MRPL23, TMEM125, DNAJA3, NHEJ1, STX8, ATP5IF1, CORO6, POLR2E, AURKAIP1, CIDEA, FKBP5, LONP1, PHLDA2, PGK1, NEDD8, LRRC45, COLEC12, FKBP2, QTRT1, CYP11A1, MED16, PRRG2, HMBS, WDR46, CINP, POMC, METTL18, SLC25A28, SPAG4, HEXIM2, S100A13, SGF29, UBE4B, NUBP1, NDUFV2, FOXK2, EIF3CL, PDE9A, BPHL, SF3A1, BRPF1, MTUS1, MIX23, MOSPD2, IP6K2, TPRKB, B3GNT3, SLC16A13, LCMT1, ATP6V1E1, EHD1, YEATS2, BUD31, WDR5, EDC3, ZNF593, NDUFA9, MED31, EDF1, XRCC5, LSM2, CIBAR1, COMMD4, THOP1, USE1, GPR108, RANGRF, DUSP23, RALBP1, COX6C, POP7, RRP36, ABCG8, MRPL27, MYH2, PPIB, KANSL3, TALDO1, ERC2, ABHD6, FILIP1L, HAGH, RBM24, FN3KRP, PSMD10, MRPS15, SMARCA2, TMIGD1, NARF, AKT1S1, TEX264, MAGED2, TRPT1, HSD17B1, TRAF6, BRMS1, MRPL58, SPCS3, CEP72, ARID3B, MRPL37, EPS15L1, EXOSC1, ATP5PD, PABPC1L, NXPH1, NOL8, TMEM147, NELFA, CERS4, TMEM97, MRPL46, PTDSS2, AP2A2, TSPAN5, FTH1, CHCHD6, PDXP, SNRPA, POLD2, GTF2F1, ZSWIM7, DHX58, OIP5, PSMC3, NDUFA7, CHMP2A, PDK4, TNNI3, LRTOMT, CYTH2, KLHDC10, COX5B, ASB6, CWF19L2, CNPY2, UPK1B, CD320, GOT1, AS3MT, TTC1, MDH1, TMEM70, KLF10, WFDC1, DERL2, COPS5, HSPBP1, HGS, IMP4, RPGRIP1, MRPS2, POLR2M, ISG15, PPARGC1A, JAK3, MTFR1L, TIMM22, TMEM160, GSDMC, SAP130, BMP4, VIPAS39, ARHGAP29, ACOT7, PEX11B, XBP1, GPX4, ATP6V0C, UCK2, OGDHL, CENPT, DPH2, CD63, TANGO2, DHRS4, WNT2B, UNC119, NDUFB10, ISCA2, RPGR, SUGT1, RAB3C, NXN, SDHAF3, VBP1, NKIRAS1, GUCA1A, ZNF165, PRPSAP1, ATOX1, TRIM26, SUCLG1, ZNF79, RFNG, ZNF397, BEX2, SPTLC2, TMEM184B, DDB2, ZFAND2A, CAPN13, EIF1AD, ZNHIT1, LAMTOR4, MEFV, HEBP1, HK1, COX17, WRAP53, DRC7, NPDC1, ST3GAL4, NENF, DRC1, PGLS, SLC25A1, H2BC21, TFIP11, POLR1E, BLVRB, TSC2, SERTAD1, TRIB2, EIF3M, TPM2, TECR, UMPS, POLR2G, COMMD7, GGA2, MRPS7, TMEM119, NIPSNAP3A, COASY, DYNC1LI1, CARMIL2, CNOT1, DHPS, BRAP, CBR3, RND3, CKMT1B, MLN, TEK, TRIM25, SLC39A14, HOXA4, DUSP1, SAMM50, POC1A, CCDC167, DNASE2, RNF31, PLEK, CLU, BOP1, NDUFB7, SELENOS, COMMD1, PTPN18, ANAPC7, PARVG, KCNJ15, EXOSC4, ZCWPW1, TGOLN2, CDK5, HOXB4, NAXE, PTCD3, AVEN, TIMM17B, TCP11L2, AMZ2, BSPRY, ACO1, DUS3L, FTSJ3, ARPC5L, EIF2D, ZDHHC12, FXYD6, ENTPD6, ACTG2, EIF3D, ATP5F1D, SCYL1, CHCHD5, TM2D2, TBCE, PTPN2, AADAT, RPL13, NDUFS5, RFXANK, PPAN, FAM204A, ATP5MF, GDF3, TMEM234, TPMT, VPS33A, NUP50, PSEN2, EIF5B, ELOB, MFSD1, OTUB1, U2AF1L4, VDAC3, SMARCAL1, ARPC5, MRPL3, ACOT8, LCP1, NDUFS6, ZDHHC16, SNRNP35, PSMC1, DAP3, CRYZL1, SCLY, EIF3F, UBXN1, TPI1, TRMT10B, GHDC, PDLIM2, CTPS2, VARS1, MMADHC, ITGB1BP1, TRAK2, PLA2G12A, CALCOCO2, MPV17L2, PINX1, SLC2A8, FAM221A, KRT5

Column: oncotarget-07-74120-s005.xlsx-Sheet1-Unnamed_2; oncotarget-07-74120-s006.xlsx-Sheet1-1_1; oncotarget-07-74120-s006.xlsx-Stage-Specific-Oocyte
Caption: 4 modules were significant to morula/blastocyst (Figure 2B, Supplementary Figure S1 and Supplementary Table S3-**S4**)
Genes (1794): EIF3F, MYO1E, GDF7, CYP39A1, PARD3B, LAS1L, MAF1, AHCYL1, CPS1, CGA, ZNF629, CLASP2, SPAM1, TRPC6, TAC1, SYNE4, KDM1B, WIPI1, ISCU, SNRPB, SESN1, HPGD, CDC37, DNM3, MCPH1, ZNF197, TAF6L, AP1G2, TYW2, GUCY1A1, GPR52, RPS26, ZNF142, SNTG2, LUC7L, CCNC, AFG3L2, WDR17, BRCA1, TTC5, ASS1, AGTR1, QTMAN, CEP19, TMEM134, SLC12A3, CAVIN3, PIK3C2G, ATP6V1A, ZNF281, SORCS3, PRPF8, MED4, MS4A7, WEE1, LHX3, CD46, KCTD6, PTPN2, PIGF, NFATC1, FAU, FRZB, ATG2A, BRWD1, CTSV, THRA, JOSD1, HSD11B2, ADH4, PDF, SENP2, SENP7, MIA3, CETN3, EDNRA, VAMP5, PIP4K2A, ALAS1, RND3, PGP, BCO2, FRMPD1, ALPK3, PNPO, H2AZ2, TOR2A, DMAP1, AACS, ME1, NUP93, TMEM52, NFS1, LZTS2, FAM117A, CCDC127, R3HDM2, HSPA14, ARID4B, MFAP2, PHKG2, CD109, RAD21L1, CYBRD1, RALGDS, SNX15, SOSTDC1, SLC20A2, PDE9A, PRG4, DYNC1I1, EML1, ACIN1, DVL2, NAT1, DUSP11, PPP5C, SCAF1, FAABTP, CEP95, RFX7, TM2D1, MAP7D1, SH3GL1, ANGEL1, FBXO7, HEG1, PIGB, SVBP, MOB3C, PGPEP1, CHMP6, AZU1, HNRNPAB, MDM2, FEN1, CCNE2, ALG2, TBC1D17, SKI, RNF13, GLE1, TMEM101, INPP4B, ZFPM1, CPNE5, CAMKMT, FBXW4, PHLDB2, COPZ1, PLEKHF2, SEMA4A, FMNL2, RASSF1, ADM, MINK1, H1-0, KLHL17, B3GALT2, AGER, CFHR5, SVEP1, BTAF1, BCORL1, LRRC8D, FAAH, PRRG1, LCTL, DENND3, NUDCD1, BICC1, CARHSP1, PLEKHH1, FBN1, POP5, LNP1, TRAF3IP2, TCF20, SMPD3, CRK, CHCHD6, CHSY1, UPB1, DCTD, WDR72, ZFP36L2, TMEM92, WDR19, PSMD14, NCLN, TOM1, PLEKHA5, SRSF6, ITGA7, OPN1LW, CSNK2A1, XIAP, PBRM1, SFTPA1, ABHD17B, SNX7, CCNG2, KMO, CRTC3, KRT78, TMEM109, CS, ACTA1, SIRT7, LAMB3, COX7A2, MIIP, SEC61A1, CRLS1, HDAC2, PAQR3, TANC2, SYN1, ERG, NSUN6, SORD, SLC31A1, COL21A1, INTS11, MOGAT1, RAB14, EBPL, WNT2B, TXK, RHOT2, SP2, PSMA1, PUSL1, UBE2B, CFAP52, DVL3, CNOT8, MTX2, RAD50, XXYLT1, SERPINA11, RILPL2, SSH1, ANXA10, DEF6, NRXN3, GLT8D2, CHRM3, VTA1, PER3, RPGRIP1L, ATXN3, ACYP2, RB1CC1, LAMA3, RELN, TOMM40, WDR62, PYCR1, MKLN1, HMGB3, FOSL1, TMEM132C, DAPK3, RBMS1, MFSD6, TBC1D7, ARSB, METTL9, ZNF76, HNRNPH1, SGK1, MCRS1, CAMK1, UBE3C, CEP44, CLPB, COIL, TMEM161B, ITPRIPL1, SNX10, ZNF582, PDCD5, TSEN54, SEMA5A, KCNRG, SLC35G2, PRIM1, PRRC2B, DNASE2, TJP3, BBS2, NAA30, CPE, CCDC124, LRRC8C, UBA6, SPEG, RARA, PRMT3, SALL2, POLDIP2, EPS8L3, USPL1, TMEM39A, LUZP1, POLR1B, MLPH, GOLPH3L, SYTL2, LSM4, PDGFC, DNAJB11, ISG20L2, PALB2, ITIH2, ATP6V1D, CCT5, KCTD11, SLC16A1, IFT140, TRAF2, PRLH, STK25, RIOK3, PRTN3, TRADD, PNRC1, ITPKC, PLXNC1, KCNA4, TATDN2, CCR1, RENBP, ACAN, TSLIG3C, TAMM41, CMPK1, GPBAR1, TTR, KRABD2, CTDNEP1, NSUN4, PFKM, SDHAF2, NMD3, WFDC1, SWT1, MTR, TBC1D9, AASDHPPT, CMC2, PEX11A, RPRM, TPK1, METTL3, GATA6, GPN1, SPCS2, NCAPG, PRMT7, CAV2, BCL11A, RPS13, CD79B, DAPK1, TIFA, GIMAP1, LEPROTL1, UBL7, TIMM10, ZNF177, MKNK1, DVL1, MIGA2, DLGAP4, GNAT2, DOK1, PTGDS, MPEG1, NAPSA, DDX27, UBR3, CCDC71, CCPG1, CA13, SLC39A3, ACSS3, PRDM1, NRP2, SCGN, SGCA, CD2BP2, CFL1, FHIP1B, SLC9D1, BOLL, STK3, PTPRA, MYH2, MLLT10, SPRY2, RPAIN, NUS1, ZNF362, IPO5, TGFBI, VWA8, TBL1XR1, EIF2B2, RGS9, IQGAP1, FCF1, ILF2, COG4, CIDEA, TMEM81, DDHD1, GUCY1B1, EMC10, OST4, EFHD1, MDC1, MYO9B, TACR2, AFM, ANKRD10, IGF1, SLIT3, RHPN2, POLR2I, RNF10, OTC, SCARB1, TPST2, SAP25, EIF2AK4, HSF2BP, ATPAF1, PJA2, LDLRAD4, USP14, DHRS13, SLC30A6, PDE3A, RAB3IP, GPR34, PRKAA2, EIF2B3, GPRIN3, PPARGC1A, CDC42EP2, DENND2A, INSIG1, GORAB, LIPA, TERF2, SVIL, HAPLN3, CHRDL1, METTL21A, TBL3, SKIC8, FSHB, ZFP36, OSMR, PRKDC, PANK4, SLC27A5, ZNF583, DLG2, GEMIN2, RTN4, CEP120, GABRP, FADD, CDC50B, ETF1, TLK1, UXS1, B9D2, AGPAT3, MYOM3, SYT4, HABP4, GOLT1A, SLC19A1, DYDC2, HERPUD2, MAP3K4, CDHR5, EIF1AX, MANSC1, VPS54, TMEM185B, DNAH7, PRPH2, PAPSS2, TMEM186, PHLDB3, MRPL4, REXO2, TRPM4, EVI2B, ACAD11, NT5E, PTPRG, ELAVL1, USP30, MINDY3, USP46, DAGLA, CD247, NSL1, TLNRD1, TASP1, FNBP1, AFAP1L2, POLR1C, ZMIZ2, COL9A2, INHBA, TAF9B, PHOSPHO2, NRDC, BBS7, NTMT1, ATF3, TP53INP1, SRRM2, ANAPC2, PLPPR2, RPGR, TRIM10, SORL1, CDK2AP1, KIF27, RAB31, GALNT13, LZTFL1, IL18, TRAM1L1, NR0B1, FBXO11, KXD1, SPI1, ALDOC, CFTR, RABEP2, PEG10, ZDHHC13, ATG4C, APOD, HCK, STX17, GRIA3, CDK5RAP3, CHIC2, TMEM161A, DNAJC3, PPP1R35, POLR1F, HDAC6, SULF2, CDC42SE2, XRCC3, RPS27L, PRPF38A, RPL19, PPHLN1, IGSF11, DEPDC7, CFAP36, SF3B6, MYCBP2, NEU3, TMEM150C, NOC3L, GID8, LRCH1, MDFIC, TDP1, PKP4, UTP6, LDAF1, SLTM, UBE2D1, MRPL28, HEPACAM2, GNB3, OSGEP, ACSS2, GSTK1, HLCS, IL10, SLC49A3, PLK2, KHK, CEPT1, NCK2, FBXO44, HOXB3, IER5L, DPF1, CTDP1, CA9, GRP, ATAD5, DCDC2B, NEB, DHFR, YTHDC1, SORBS1, UBA3, PLAC9, TXNIP, ITSN2, MICAL2, RNASEH2C, RTN3, TCF7, WIPF3, IL17D, YIF1B, GAA, CD302, GCK, PARP12, POLR2F, GSPT1, COA4, ARPP21, ARIH2, N4BP3, RRM2, TESK1, MRPL30, VPS25, MSX1, TM7SF3, PHAX, UBE2V1, RPTOR, SNRNP70, ACTR2, CD8B, NABP2, GRM7, TROAP, DPH5, PIGO, FDFT1, SLC4A9, DNAAF11, TMED1, TAF1D, FKBP7, SLX1A, TSPAN19, PITPNM1, RPL36, THRAP3, ALYREF, PUS7, COL7A1, ATP6V1G1, LDHC, ZMYM5, GNG5, ARFGEF2, SLC7A9, NOS2, RRP1, RIMKLB, SOCS5, RPL27A, MAB21L1, NUDT12, SUMO2, HEPHL1, ENDOD1, NIT1, DCTN5, PRPF40B, MILR1, CLPTM1L, APOA5, N4BP1, APOBEC4, UXT, TPGS1, UBE3A, MSRB2, GLS, SLC46A2, AP5B1, VPS72, TRMT1, MAP7D2, APCS, GPSM1, MECOM, SMAD5, AAK1, PPP1R1B, TTF2, SLC61A1, SMC4, TNFRSF12A, MRPS26, KIAA1671, SPOCK2, B3GNT4, POLR3F, AGPAT1, ARHGAP17, POFUT2, GDF3, CDIPT, SOCS1, LDHA, PTPN3, GALNT18, TBC1D15, TNFRSF6B, TCEA3, FGD4, NES, MRGPRF, TYW3, HDAC5, ARL8B, RAP2C, BCL2L14, SRD5A1, CALCRL, RPL15, CYP4A22, PLSCR3, PDCD1LG2, CUEDC1, FBF1, MFSD8, RGS19, ZSWIM6, FUNDC1, CEP78, DOCK10, MRPS24, HOMEZ, DYNLT3, SELENOM, PPM1L, SH3KBP1, CEP128, EIF3D, FKBP3, MTPAP, HDHD5, FBXL17, HNMT, ADPRS, CENPN, ICAM3, SLC5A9, GCH1, TOP3B, PREP, SCD5, AIP, RAB3D, GTPBP3, OVOL2, SPART, CHCHD4, MCAM, KLF2, BLNK, PLAC1, WFS1, RWDD3, DLD, RABL2B, PDGFRA, BEX3, FDPS, RSL24D1, SLC37A4, GIMAP6, FURIN, ZNF644, BUD13, MTHFSD, SNAPIN, NSMAF, MAN2C1, FREM1, TUSC3, SKIL, CAMK2G, ATF4, TMEM117, PLA1A, MIA2, NEDD4, FANCL, SLC27A2, STAP2, TRIM27, HDGFL1, FHIT, SIDT2, AVPI1, MTHFD2, RSPH10B, TMEM41B, LRG1, MAPK1IP1L, PSTPIP2, HSPG2, STARD7, FERMT2, CARS1, KLHL5, LRFN5, PPIL1, KCNQ1, RHOB, IPO4, PGRMC1, STAT3, GCLM, AP1G1, KCTD20, MYOZ1, TBC1D10A, TPMT, PC, NFKB2, H2AX, P2RY14, TMEM175, ADHFE1, GAPVD1, KDM5C, TKT, IER2, NAGLU, IPCEF1, STAG2, EIF3I, AAMP, PMM1, DDIT4, RPS6KA4, CEBPB, UBTF, OVOL1, SLC25A17, NPM3, FAM193B, ASGR1, SLC25A22, SYT3, RPL35, PCED1A, RAD23A, GNMT, EGLN3, SORT1, PTPRR, DOCK5, CKAP4, ACSS1, GKAP1, DTWD1, SLC8A1, FAM184A, DSC2, SOAT1, FHOD3, TMA7, ACMSD, NKX2-2, ENTR1, METTL6, ARMC5, ANGPTL7, PFDN4, KIR3DS1, DXO, BCAR3, ATXN7, CYB5R4, OTULINL, ARHGAP24, VMP1, RHOQ, PRKCD, ANKS4B, IGFBP3, ATPSCKMT, FKBP9, FASTKD4, LRTOMT, EIF4G3, RPS10, MGAT4A, CELF5, TAOK3, LRRC28, TSHZ1, VPS18, SDHAF1, ECD, PRELID3A, YPEL1, UTP11, GK, MYCN, NR4A1, FKBP14, POLR2E, PAQR6, MTMR10, RBMS2, IRF2BP2, KLRB1, SLC35E3, CBX6, CLDN15, TRIM7, XRCC4, SSNA1, GATM, CFH, HMGCS1, GPR65, HSD11B1L, REXO4, UBE2N, PEX2, PPP2R1B, ZW10, FAM13A, BCLAF1, SUZ12, SIAH2, ZNHIT1, MED25, H2AC25, SEC24D, TIMM50, ITGA2, NUAK1, STK10, FBXO34, NTRK1, CLDN1, SEC61B, DLL4, LRRC17, PIGX, ANKRD31, BLMH, WDR13, PDIA5, MED16, PIGG, NDUFB1, CRTAM, DKK3, THOC3, ATP6V1B2, OLFM1, CD33, BPTF, DYM, PISD, ETFDH, SNRPF, B3GNT9, SEC31B, SNX13, SKIC3, BASP1, TBC1D13, OXR1, ETS1, PAXIP1, LAMC1, H2AZ1, POC1B, MRPL1, CLK1, TMEM43, NFKBID, RAB27B, CUL2, VPS13B, POLI, STK11IP, ZBTB33, ALDH6A1, EIF2AK3, PRDM5, SMS, ACD, RPS4Y1, CLK2, BBS5, VAMP2, SRL, DNAL4, CTSO, CIPC, ITGB3BP, RIGI, PCGF2, OAZ2, COLGALT1, KIT, MAPRE3, GABRA4, KDM2B, TMEM176A, ITGB1BP1, PUM2, PCGF5, TDRKH, ABCC8, SMN1, DDX52, ACTL6A, NAA25, TOR1A, WRAP73, VEGFC, KCNN4, DDX31, IER5, ELMO1, PPIL3, RGL1, DNAI7, LIPM, GNA14, MRPL46, KCNK5, DHX32, GFRA2, CHRM5, TANGO2, MYO10, MGST2, DYNC2LI1, LSMEM2, MANF, PTPN13, LMNA, DDX23, BBS9, PFDN6, GET3, DET1, SUCLA2, SLC6A2, NHP2, TBC1D1, BANF1, SMYD5, RPL13, PAIP1, TMED4, MEA1, FKBP15, UAP1, TMEM237, TP53I3, GMCL1, FIS1, GTF2F2, TDRD7, MYBPC1, TRIM11, CMTR1, HAUS1, BTBD6, SFTPD, PRP4K, LSM7, DBP, GPCPD1, CCDC70, EMC6, NF1, CHTF8, ST3GAL2, RPS19BP1, DTWD2, MST1R, FBL, DDX19B, NONO, MACF1, MLF1, GRIK1, RPL18A, UPP2, KCNH8, RANGAP1, SKAP1, RAN, PREX1, SMCHD1, MRPS27, DFFA, ZSWIM8, CARD14, SPR, MPDZ, BTBD3, TMOD4, ABI2, BZW1, CDS2, FBXW2, TOB2, CCDC47, SDC3, SLC35E2B, GPKOW, TRIO, KCNIP2, LRRC34, BCL2L2, PTPRH, FLRT2, ARIH1, FDX2, THOC7, C8B, UTS2R, MAPRE1, BRI3BP, MECP2, ALDH1A2, TRAPPC2, KCMF1, CMKLR2, DYNC1I2, TRDMT1, IFT25, PRKCE, DIS3, TGFB3, TAB1, PDP2, CEACAM1, RAB10, FDX1, PRIMPOL, DUS4L, AMD1, SSBP2, PYROXD2, CHRNA3, HADH, MED11, POU2AF1, CELSR2, KRAS, RDM1, ZNF624, GALK2, FLII, MATR3, DNMBP, SERPINI2, PEX5, TUBGCP4, TP53I11, RDH16, TIA1, ZCCHC9, PSMD2, IGF2BP1, OSBPL6, CDC25B, AP5M1, KHDRBS1, GORASP1, GPD1, HPS6, LY6G5B, ID2, FAM120B, KNG1, CLDN11, CC2D2A, DUSP3, DOHH, JMJD1C, METTL22, OS9, TCEA1, RIMS1, FAM168B, MRPS18B, PIPOX, TPI1, MID1IP1, PDLIM3, COL5A3, ENOSF1, USP53, MRPS35, DNAJB9, CD55, RIPK4, ALDH3A2, SELENOS, HTR5A, BTF3, SMG9, THRSP, ZNF181, SNTA1, ZNF705A, SLC39A13, NLE1, SEC24B, TRIM37, CASZ1, MIS12, BTNL2, ZNF740, PPFIBP1, PSPH, SPAG4, SPAG1, MGP, PCBP1, CDC50A, CCDC136, SPTAN1, SELP, PDE1B, MUC15, KDM2A, RCHY1, TMIGD1, EIF3CL, STAR, ZNF341, LHCGR, RHOG, POLR1D, RNFT1, HEXIM1, CNTFR, TUSC1, ASCC1, RHBDL2, MED29, SASS6, MIER2, SMARCD1, TIMM17A, UFD1, IFNGR2, PJA1, EWSR1, RBPMS2, NEBL, TARBP1, MED15, PWWP2A, KIAA2013, COG6, RDH13, VMA12, LPXN, GPR132, GUCA2A, PLEKHM1, SMARCA1, ST8SIA4, COA8, PCLAF, SHLD2, RPP14, ITSN1, FOXRED1, RPUSD2, MIEF1, PKIB, SH2B1, DENND2B, PROS1, NBN, GABBR1, WDR36, PSMD5, WDR70, PGAP2, RASA1, NUBP2, GPC4, LRRFIP2, KLF4, NR4A3, CSK, PTPN12, FAM221A, CD47, DNAJA1, INPP5F, TONSL, AAAS, DERA, ZNF350, TMEM167B, IGF1R, PTX3, MSMO1, GHRHR, TAT, RPS6KB2, RPL34, PHF1, ACVR1, CSF3R, RIC8A, PROC, ZCCHC10, CYRIB, PREB, UPK1A, NR1H2, FAM171A1, TBCEL, MRPL13, ARCN1, TTC39A, SULT4A1, NSD1, CREB3L1, DNAJC24, LIF, GGCX, RCOR3, PPP1CB, NFIB, SLC12A8, PRICKLE1, CHD1, FGD2, LRIG3, SLC39A9, RPE, MYD88, SDF2, LST1, GLYCTK, RPS18, HECTD1, MTX1, RGS22, KRT4, FHIP2B, FBXO36, RFTN1, LIMCH1, CD1D, SUPV3L1, B3GALNT2, RRAGB, ELF5, ZMYM4, AGPAT5, ANAPC15, SLC6A11, KLHL27, ART3, C1GALT1, ELF4, CYB5A, RASD1, CSE1L, SYT1, SRSF2, GSDMB, DRC4, CEP112, BCDIN3D, COA7, INSIG2, RGS7, ZNF565, AIMP2, RBM23, PIMREG, NAPG, STAT5A, BLOC1S2, MTIF2, SEC14L2, CD6, UGGT1, GRK2, ZFX, SPP1, ARG1, ACCS, SPECC1, IFT57, CCNDBP1, NDUFAB1, LMBRD1, CD19, ITPRID2, HNRNPK, TMBIM4, ID1, DIABLO, PPP4R4, KCNN3, PHF5A, HELZ, EMC1, HACL1, TGFBR2, MRPS23, DDAH1, SCARA5, CDCA7L, SAE1, MIX23, RPS17, ABHD1, PCOLCE2, NUDCD3, ANKRD6, NUSAP1, ZFYVE19, TIMP4, HEXIM2, DNER, WIZ, PIM3, GPI, MTO1, ING3, RHBDD2, SRSF3, PARP16, SNRPC, ST7L, KRR1, NSG1, PATZ1, OTUB2, RPS3A, CCT7, TTC32, MAGIX, UBA52, KCNK2, DPYSL2, WDFY4, CD3G, EFTUD2, ARFIP1, BEND6, TIMM21, PTPRB, ELOVL7, MCAT, MEGF10, ARPC1A, APOC2, LPIN1, MRFAP1, TRA2B, GRSF1, GALNT16, TMEM150A, EIF2S1, IBA57, MMP2, SLC35E1, GOLGA1, GTPBP1, METTL25B, ADD3, DNAJC18, TRABD, ZZZ3, RPL13A, ADRA1A, RFT1, RUNDC3A, RAB4A, KDELR2, CALCOCO2, CHPT1, PEX1, ADH5, CHEK2, CALHM6, ENO4, BCL2L13, FCSK, THBS4, UBE2G2, OPTC, DYNLT2B, SLC51A, GAK, MTERF3, RNASEH2B, NHSL1, PGBD5, FGD1, BICRAL, DRAP1, ZHX2, NUCB2, STK33, EPS8, SEC61A2, ORC2, MRTO4, PPP1R8, LYPD6B, THADA, RPS15A, RTN1, VAPB, PSMD10, DHRS4, PNOC, MED8, FEZ2, SIRT3, SMIM14, LAT2, NFYC, MB, EXOC5, CD180, MBL2, CXCR6, ARHGAP5, TMEM35B, HECTD3, ARHGAP12, PAK1IP1, DYNC2I2, CREBBP, LRRN1, ENOX1, CDK17, DZIP3, CXCL13, PNRC2, TENT4B, COX6B2, PRR5L, CHRNA10, NQO2, CDK3, F11R, NDEL1, CCDC171, CMTM8, CAST, RPUSD3, SLC29A3, SLC25A4, KLF13, MAGI1, HAUS5, ZNF12, SERPINA10, ARF4, LEPR, FARSB, CNGB1, CAT, LLGL1, SORBS3, IRF6, ABCA4, EXOSC5, WDR25, PARG, TMEM145, PIP, OPA1, SRRT, TMCO2, AKNA, HSPA1A, MCM4, ATAD3A, MGAT5B, TCAIM, VEZF1, FN3KRP, DTX2, CCDC51, ATRX, YARS1, POLG2, PARP9, EIF2AK1, ALG5, PSMD7, GNL3L, METAP1, SPRYD4, IMPA2, RAB1A, PLA2G1B, PGAM5, RUFY3, ORC5, EIF4A1, LIN37, RBFA, IGSF5, ACADL, IFITM10, CBY1, KLK10, NCOA5, SLC20A1, CCR3, RPL32, CTU1, URGCP, GSTO1, LDLRAP1, CACNA1D, BCAS2, CYTH1, RPL31, TMEM70, STAT2, RAB19, ZRANB3, GRID1, SZRD1, C3, CA6, RPL7L1, STMP1, PSMG1, CERS5, DENND6A, TLE6, GNA11, CEP104, ERMN, ARAF, PPP1R13L, HNRNPM, KPNA1, ZNF677, COL17A1, CNGA2, LIG1, MRPL55, AHSG, KDM5B, SMYD3, FAM151B, PTRH2, SERINC3, PEX6, PRKACA, BNIP1, NNT, AKAP4, MTG2, USP19, UNC13B, DPH7, RFLNB, BGLAP, CAPSL, SNCAIP, MUC13, PSMD4, LMBR1, WFDC3, USP39, LRFN3, SCCPDH, TADA3, C1S, RAC3, FZD3, PDK3, APOB, PRLR, HNF4G, SPICE1, GNB2, DKK4, CNOT12, ZFAND5, ZNF329, CAPZA1, NDUFA5, MACROH2A1, TNK2, MOB3B, FAM13B, WDR18, RUVBL1, STK26, MYL11, MRPL49, NDOR1, SPATS1, AKT1, CREBZF, KLHL9, PARL, RASSF4, MBTPS1, ZMAT2, CSDC2, MRPS15, DGCR6, RDH12, NMT1, RANBP6, USP50, SMYD4, RPS23, WDR41, TFE3, PNN, WASL, ATP6V0A2, EXTL1, POLE2, FERMT3, MUC12, OMA1, TBC1D5, TMEM242, WWC2, TAF9, TMEM50B, TIPE3, SUN1, MICU1, LRRC59, RXRB, ADAM19, BICD1, SH3GLB1, RPS19, SLC33A1, GMPR2, PSMG4, BOP1, ZSCAN16, C1QBP, UROD, AARSD1, TM9SF4, BLTP3B, STXBP5, FOXA2, ATPAF2, PLXDC2, PPP6R1, CERS4, MRPL57, ANKRD23, APAF1, LARS2, CCDC15, TBC1D24, CAPRIN2, SHISAL2B, CLYBL, PDHA1
